Paper: PMC11999262
Source: Rummagene, which extracts columns of genes from supplementary tables. Genes are given as human symbols even where the study used another organism, and not in the table's order.

Column: mmc2.xlsx-Suppl_Data_2-Cancer_predisposition_genes_used_for_rare_variant_filtering
Genes (139): AIP, AKT1, ALK, ANKRD26, APC, ATM, BAP1, BARD1, BLM, BMPR1A, BRCA1, BRCA2, BRIP1, BUB1B, CBL, CDC73, CDH1, CDK4, CDKN1B, CDKN1C, CDKN2A, CEBPA, CHEK2, COL7A1, CREBBP, CYLD, DDB2, DDX41, DICER1, DIS3L2, DKC1, DOCK8, EGFR, ELANE, EPCAM, ERCC2, ERCC3, ERCC4, ERCC5, ETV6, EXT1, EXT2, EZH2, FANCA, FANCB, FANCC, FANCD2, FANCE, FANCF, FANCG, FANCI, FANCL, FAS, FH, FLCN, GATA2, GJB2, GPC3, HFE, HMBS, HPS1, HRAS, IDH1, KIT, KRAS, MAX, MEN1, MET, MITF, MLH1, MSH2, MSH6, MUTYH, NBN, NF1, NF2, NRAS, NSD1, NTHL1, PALB2, PARN, PDGFRA, PHOX2B, PIK3CA, PIK3R1, PMS2, POLD1, POLE, POLH, POT1, PRKAR1A, PRSS1, PTCH1, PTEN, PTPN11, RAD51C, RAD51D, RB1, RECQL4, RET, RHBDF2, RPS19, RPS24, RPS26, RTEL1, RUNX1, SAMD9, SBDS, SDHA, SDHAF2, SDHB, SDHC, SDHD, SETBP1, SLX4, SMAD4, SMARCA4, SMARCB1, SMARCE1, SOS1, SPINK1, STAT3, STK11, SUFU, TERT, TINF2, TMEM127, TP53, TRIM37, TSC1, TSC2, VHL, WAS, WRAP53, WRN, WT1, XPA, XPC, XRCC2

Column: mmc2.xlsx-Suppl_Data_5-Unnamed_2
Genes (11): ATM, BAP1, BRCA2, CHEK2, FANCI, FANCL, NBN, NF1, SDHB, WRN, XPA

Column: mmc2.xlsx-Suppl_Data_6-Unnamed_4
Genes (8): ATM, BAP1, BRCA2, CHEK2, FANCI, FANCL, NBN, WRN
